Paper: PMC9215691
Gene lists read by software from the paper's tables and supplementary files (Rummagene). Names were converted to human gene symbols, whatever the organism studied; row order is not kept.

Column: ENEURO.0486-21.2022.nxml--Node
Caption: that no region had a statistically different NI between the two groups (Fig. 4, **Table 3**)  Assessment of NI differences between the two groups in each node (as presented in Fig. 4)C3C4CZF3F4F7F8FP1FP2FPZFZP3P4PZT3T4T5T6
Genes (10): SLC25A5 SLC10A4 PROZ C4A CD1A F3 CD4 F8 C3 F7
